Source: Rummagene, which extracts columns of genes from supplementary tables. Genes are given as human symbols even where the study used another organism, and not in the table's order.

Genes (13): BICD1 C11orf96 DIPK1B GPBP1 HOMER3 IDNK MPPED1 POF1B RABEP1 RAD54L RAD54L2 RASA4B ZFP62
Column: v1.xml-Table_2-Symbol

Genes (1038): A4GALT AACS ABCA4 ABCA8 ABCC6 ABL1 ABL2 ABLIM2 ABTB3 ACACA ACKR2 ACO1 ACTL7B ACTL8 ACTN1 ACTR3B ADAM12 ADAM29 ADAMTS17 ADAMTS3 ADAMTSL3 ADARB2 ADCY1 ADGB ADGRB3 ADGRL1 ADGRL2 ADRA2A ADRA2C AEBP2 AFAP1 AGAP1 AGBL1 AGMO AGO3 AGTPBP1 AIRIM AJAP1 AK5 AK9 AKAP1 AKAP10 AKAP6 AKR1E2 AKT3 ALDH1L2 ALG10 ALG10B ALG14 ALK ALMS1 ALX4 AMPH ANKH ANKMY1 ANKRD30A ANKRD30B ANO10 ANO4 AP2S1 APBA2 APC AQR ARFGAP3 ARHGAP18 ARHGAP8 ARHGEF28 ARMH3 ARPP21 ARSJ ASAP1 ASB1 ATE1 ATF7IP2 ATG10 ATG7 ATP10A ATP2B2 ATP6V0D2 ATP7B ATP8A1 ATP8A2 ATP8B1 ATP9B AUH AVPR1A B3GAT2 B3GLCT B4GALNT2 B4GALNT3 BACE2 BAIAP2L1 BANF2 BANP BARX2 BAZ2B BBOX1 BCHE BCKDHA BDKRB2 BDP1 BEND5 BFSP1 BFSP2 BHLHE23 BICD1 BICD2 BLVRA BMAL1 BTG3 C10orf90 C12orf42 C14orf180 C16orf82 C16orf95 C17orf67 C19orf12 C1QTNF3 C3 C4orf54 C7 CACHD1 CACNA1C CACNA1D CACNA1E CACNA2D3 CACUL1 CADM1 CALD1 CAMKMT CAMTA1 CANX CAPRIN1 CAPRIN2 CC2D2A CCBE1 CCDC148 CCDC195 CCDC196 CCDC7 CCDC88A CCM2 CCZ1B CD109 CD244 CD247 CD82 CDCA7 CDCP2 CDH12 CDH20 CDH5 CDH7 CDH8 CDH9 CDIN1 CDK5RAP1 CDK5RAP2 CDK8 CDRT15 CDYL CELF2 CEP112 CEP164 CFAP298-TCP10L CFAP54 CFAP77 CHAC1 CHCHD6 CHD2 CHD7 CHD9 CHMP4B CHODL CHRM5 CHST8 CIITA CIMIP6 CLDN14 CLEC16A CLIC5 CLOCK CLRN3 CLVS1 CNBD1 CNIH3 CNKSR2 CNOT1 CNPY1 CNTLN CNTNAP2 CNTNAP5 COA1 COBL COL21A1 COL23A1 COL26A1 COL4A2 COL5A1 CORO2B COX18 CPA6 CPLX2 CPM CPNE8 CPQ CPXM2 CRACD CRB1 CRIM1 CRTC1 CRYGN CSF3R CSMD1 CSMD2 CSMD3 CSNK1G1 CSNK2A2IP CSNK2A3 CSRNP3 CSTPP1 CTNND2 CTSB CTTN CUBN CUX1 CWH43 CXCL12 CXCR2 CXCR4 CYBRD1 CYLC2 CYP26B1 DAAM1 DAB1 DAGLB DCBLD2 DCC DCLK1 DCTN6 DDIT4L DDX18 DDX39A DENND1B DENND5B DERA DGCR2 DGKB DGKG DGKI DHX34 DIAPH3 DIP2B DIP2C DIPK1B DIS3L2 DKK3 DLG2 DLGAP1 DLGAP2 DLGAP4 DMBT1 DNAAF9 DNAH6 DNAH9 DNAJC1 DNAL4 DNER DNMBP DOCK10 DOCK2 DOCK4 DOCK5 DOCK6 DOCK9 DPF3 DPP10 DPP6 DPYSL2 DRC8 DRD1 DRD5 DSCAML1 DTNB DUSP16 DUSP4 DYNAP DYNC1I1 DYNC1I2 DYSF DZIP1L EBF3 ECHDC2 ECRG4 EDIL3 EEFSEC EEIG2 EFCAB13 EFCAB6 EFHC1 EHD1 EHMT1 EIF3H EIF5 EIPR1 ELAC2 ELAPOR1 EMB EMCN EMX1 ENPP5 ENTHD1 EPB41 EPB41L3 EPB41L4B EPC1 EPHA6 EPHB1 ERC1 ERI1 ETS1 ETV6 EVI5 EXD2 EXOC5 EXOC6B EYS FABP6 FAF2 FAM135B FAM161A FAM163B FAM168A FAM170A FAM171A1 FAM174B FAM180A FAM3C FAM50B FAM53A FAN1 FANCI FAR2 FARSB FAS FAT3 FAT4 FBXL7 FBXO11 FBXO15 FCAMR FGD2 FGD5 FGFBP3 FGFR2 FGGY FHIT FLNB FLT3 FNTB FOXI3 FOXN3 FRAS1 FRMD4A FRMD5 FSTL4 FSTL5 FTMT FTO FUT8 FUT9 FZD2 GABBR2 GABRG1 GABRR1 GADD45B GALNT12 GALNT13 GALNT14 GALNT15 GAS2L3 GAS7 GATA4 GBP5 GCM2 GDF3 GDF7 GJA1 GJB6 GJD4 GLDN GLI2 GLIS3 GMNC GMPR GNAL GNB1L GOLGA1 GPAT3 GPBP1 GPC6 GPCPD1 GPHN GPM6A GPR12 GRB10 GRB14 GRB2 GRIK2 GRIK4 GRIN2A GRIP1 GRM3 GRM8 GSE1 GSG1L GSTA3 HAPSTR1 HCN1 HERC1 HHAT HIF1AN HIP1 HIP1R HIVEP1 HIVEP3 HLA-F HLCS HMBOX1 HMCN1 HMCN2 HMGB1 HMGCL HMGCR HPSE2 HRH1 HS6ST1 HSD17B12 HSD17B6 HSF2 HSPB3 HTR1F ICA1L ICOS IGSF9B IL12RB1 IL15 IL1RN INHBA INHBB INKA2 INPP4B INSIG1 INSR INTU IPO5 IQCM IQGAP2 ITGA1 ITGAE ITGBL1 ITLN2 ITPRID1 IZUMO3 JADE2 JARID2 JAZF1 JMJD1C KALRN KATNAL2 KATNBL1 KATNIP KAZN KBTBD8 KCNB1 KCNG1 KCNG2 KCNIP1 KCNIP4 KCNJ18 KCNJ2 KCNK1 KCNN2 KCTD15 KDM2A KDM2B KDM4C KHDRBS2 KIAA1217 KIF16B KIF26B KIF6 KIRREL3 KIT KLC1 KLHL29 KLRG2 KPNA7 KRTAP11-1 KSR1 LAMA1 LANCL2 LARGE1 LARP4B LBH LCLAT1 LCORL LDB2 LDB3 LDLRAD3 LDLRAD4 LGALS9 LGSN LHFPL1 LHFPL3 LHX8 LIMD1 LINGO2 LMNTD1 LNX1 LOXL2 LRBA LRFN5 LRP1B LRP8 LRPPRC LRRC4C LRRC9 LSAMP LYN MACF1 MACROD2 MAD1L1 MAF MAFB MAGEB17 MAK MALT1 MANF MAP1LC3B2 MAP2K3 MAPK4 MARCHF6 MARK3 MAT2B MATN1 MBD2 MC3R MC5R MCUB MCUR1 MECR MED13L MEGF11 MEI4 MFGE8 MGAT4C MGAT5 MICAL2 MICALL2 MIPOL1 MITF MMRN2 MMUT MN1 MORF4L1 MOV10L1 MROH1 MRTFA MSI2 MTA3 MTAP MTRR MTSS1 MTUS2 MUC5B MYH10 MYL10 MYLK4 MYO5A MYO5B MYO7B MYT1L N4BP1 NALCN NAT2 NCKAP5 NDNF NDST4 NDUFAF6 NEB NEDD4L NELL1 NEO1 NET1 NETO1 NFASC NFATC2 NINL NKAIN3 NLGN1 NLN NLRP13 NME5 NPAS3 NPAT NPHP4 NPSR1 NPTX2 NPTXR NRCAM NRDE2 NRG3 NRN1 NRSN1 NRXN2 NTM NTRK2 NUAK1 NUDT3 NUP205 NUP210 NUTM2G OAT OAZ2 OCA2 OGDHL OLFM2 OLFM3 OLIG3 OMA1 OPRK1 OR11H1 OR4A5 OR4C13 OR4E1 OR4N2 OR52W1 OR8S1 OSBP2 OTOL1 PABPC1L PABPC4L PABPC5 PACRG PAG1 PARD3 PARP1 PARVA PAX2 PAXIP1 PCDH10 PCDH15 PCDH18 PCDH7 PCDHA6 PCMTD2 PCSK6 PDCD6IP PDE10A PDE1C PDE4D PDE8A PDHA2 PDPR PDZD2 PELI2 PEX5 PFKFB3 PFKP PGAP1 PGBD2 PGCKA1 PGM2 PGR PHACTR3 PHF21B PHOSPHO2-KLHL23 PIEZO1 PIGX PILRA PIP4K2A PIWIL1 PIWIL3 PJA2 PKD1L1 PKNOX2 PKP2 PKP4 PLAC8 PLCXD1 PLD5 PLEC PLEKHA7 PLLP PLPP4 PLSCR4 PLXNA2 PLXNA4 PNPT1 PODN POF1B POLQ POM121L12 POTEA PPA2 PPARGC1A PPFIBP2 PPP2R2C PRDM11 PRDM9 PREX1 PRICKLE2 PRIMA1 PRKAB1 PRKCB PRKG2 PRKN PRR20E PRUNE2 PSAT1 PSEN2 PSMC1 PTCHD4 PTER PTPN23 PTPN4 PTPRE PTPRN2 PTPRR PTPRT PTPRZ1 PWWP2A PWWP3A PXYLP1 QSOX1 RAB12 RAB1A RAB28 RAB31 RAB37 RAB38 RAB40B RABEP1 RABGAP1L RAC1 RAD51B RAD54L2 RALGPS1 RAMP3 RANBP17 RAPGEF1 RARB RASGEF1B RASGRF1 RBFOX1 RBFOX3 REEP1 RELT RERE RERGL RGS6 RGS7BP RGSL1 RIC1 RIMBP2 RIN2 RND3 RNF19B RNF213 RNF220 ROBO1 RPL10L RPS6KA2 RPS6KA6 RPTOR RUNX1 RUNX1T1 SACS SC5D SCAPER SCMH1 SCN7A SCUBE2 SDE2 SDK1 SEC61G SELENOP SEMA3A SEMA5A SENP7 SFSWAP SFTPD SFXN5 SGCD SH2D4A SH2D4B SH3BP4 SH3PXD2B SHANK2 SHISA9 SHMT1 SHQ1 SIM1 SIM2 SIMC1 SIPA1L3 SIX2 SKA1 SLC13A1 SLC13A3 SLC13A5 SLC15A4 SLC16A7 SLC24A4 SLC25A26 SLC25A27 SLC25A48 SLC28A3 SLC2A1 SLC2A13 SLC35F2 SLC35F3 SLC35G4 SLC38A10 SLC38A7 SLC46A1 SLC46A3 SLC4A7 SLC4A8 SLC5A11 SLC7A1 SLC8A3 SLCO3A1 SLCO4C1 SLITRK1 SLITRK6 SMARCA2 SMG6 SMYD3 SNAP47 SNRPN SNTG1 SNX8 SNX9 SORBS1 SORBS2 SOX5 SP3 SPATA13 SPATA18 SPATS2L SPECC1 SPECC1L SPINT4 SPIRE1 SPOCK1 SPP1 SPTB SPTBN5 SPTLC2 SPTLC3 SRD5A3 SRGAP3 SRRM4 SS18L1 SSBP3 ST3GAL1 ST6GAL2 ST6GALNAC5 ST7L STAC STAG1 STARD9 STAT4 STAU2 STIM1 STK24 STK31 STK32B STK38 STN1 STOX2 STPG2 STPG4 SULF1 SULF2 SV2C SVOPL SYN2 SYNDIG1 SYNE2 SYNPO2 SYNPR SYT10 TACR1 TAFA2 TAFA4 TANC1 TANK TARBP1 TBC1D1 TBC1D16 TBC1D8 TBX15 TBX18 TBX3 TCERG1 TCERG1L TCF20 TCF7L1 TCF7L2 TDRD12 TDRP TENM4 TEP1 TG THOC3 THSD7B THY1 TIAM1 TIMELESS TIMP3 TIPARP TM4SF4 TM9SF4 TMCO5A TMEFF2 TMEM117 TMEM132D TMEM161B TMEM163 TMEM192 TMEM229B TMEM26 TMEM260 TMEM44 TMPRSS2 TNFRSF8 TNFSF9 TNKS TNPO1 TNR TOP1 TP73 TPK1 TPO TRAK1 TRAM1L1 TRAPPC12 TRAPPC9 TRERF1 TRIM2 TRIM44 TRIM9 TRMT9B TRPM3 TRPS1 TSPAN18 TSPAN9 TTC12 TTC28 TTLL9 TTR TUBGCP3 TYW3 UBA6 UBE2E1 UBE2E3 UBE2QL1 UBE3D UBR4 ULK1 UNC13C UNC5CL UNC79 UNCX USP10 USP22 USP7 UTRN UTY VIPR2 VWC2 VWC2L VWF WDFY4 WDPCP WDR1 WDR27 WDR70 WFDC11 WFS1 WNT5B WNT8B WNT9B WWC2 WWOX XIRP2 XKR4 XKR6 XRCC5 XRRA1 XXYLT1 XYLT1 YIPF4 YWHAZ ZBTB40 ZBTB7C ZBTB8A ZCCHC24 ZDHHC20 ZFAT ZFHX3 ZFP42 ZIC3 ZMAT4 ZMIZ2 ZMYM5 ZMYND11 ZNF106 ZNF248 ZNF274 ZNF28 ZNF423 ZNF431 ZNF438 ZNF44 ZNF518B ZNF521 ZNF532 ZNF536 ZNF609 ZNF626 ZNF708 ZNF738 ZNF746 ZNF776
Column: FEB4-9999-0-s002.xlsx-OverlappedGenes-SYMBOL

Paper: PMC13749004
